Paper: PMC4351184
Gene lists read by software from the paper's tables and supplementary files (Rummagene). Names were converted to human gene symbols, whatever the organism studied; row order is not kept.

Column: pone.0118813.s001.xlsx-Supplemental_Table_1-Unnamed_2
Caption: (5.5%) and 1,162 mouse (5.0%) transcripts containing the imperfect “DUX4 site” we reported here (**S1 Table**)  (XLSX)  Click here for additional data file
Genes (2397): NDUFS4 SC5D LIN28B NARS1 CD69 ADNP2 FAM76A SCN3B OGFOD1 DNAJB4 MUC7 FAM187B SMCP MGA SLC2A5 ARMCX6 TIMM10 NBPF15 B4GALNT2 MAPKAPK5 PIP ZNF98 RPL38 MMRN1 OR4D9 GPN1 APBB2 ZMYND15 TIGD6 MTERF4 TYROBP HTRA2 MYEF2 DAND5 TMX2 RNF17 POLI MIOS TNFRSF13C AREG ANKH EBPL ANKRD30A IDNK RPS2 RBM46 MGME1 SOX7 OR7D4 KIAA0753 CYTH3 ZNF35 FANCD2 OR6N1 REV1 HMGB1 AMACR SNAPIN APOC1 SPATA33 ACVRL1 ZNF564 WDR12 MVB12A NETO1 TMT1B PCMTD1 ASMT NECAP2 AIG1 BLTP3B ANPEP UBE2E3 ATP5MK ZNF773 SAMD15 KAT8 C17orf58 ANKDD1B ANGEL1 UGT2A3 GDPGP1 PCLAF GPI SPR LRIG2 ZBED11 ARL13B ZSWIM7 ZBTB48 PDE1C UCHL3 FRMD3 LLGL1 SLC10A6 OST4 LCAT MXRA8 AASDH TAF5 SFT2D2 ADAMTS14 ALKBH2 ZNG1F RORB KLHL7 RPS13 OPA1 IQCH DENND6A JAK1 VIP SLC35A3 SLC43A1 ZNF836 SCAPER CRCP TM2D1 ZP3 PLBD1 OR51M1 PRRG1 THAP1 OPN1MW2 SERPINA4 AZI2 CPPED1 MTRF1 PPP1R2 CYB561D2 ZNF461 PRR4 RFC1 TRAPPC3 ZRANB2 FAM228A RIOK1 CLEC17A CYB5R4 ASB15 TATDN3 ONECUT1 SLC25A27 CRTC2 LDB2 SCUBE2 MOB4 ZNF189 VSX1 ARMCX3 GML OR52B2 NIBAN3 RXFP1 RPS8 HSD17B11 HPGD TAS2R4 TRIM55 STEEP1 ZNF48 NPS NSUN5 SPINK5 DOK6 NSUN4 RFT1 SPRY1 IARS2 RPL31 BCL2L1 PHF14 PRKAR2B TMEM237 SEC24A LRRC66 SCEL SEMG2 CIMIP6 RRM2 ATP2A3 WDR37 FAM229B UCP1 ZBTB35 RPGRIP1 ARMC12 PTCD3 PCDHB14 TLL2 MARCHF5 ZNF627 OPRL1 FAM135A CCR7 TIFA CARNMT1 WDR20 SPTSSA C9 MACROD2 DPY19L1 CAPN1 NUDT13 FKBP4 ANO7 OR52B6 DRC10 SP100 FAM47E TMT1A UGT8 ONECUT2 OTOF NQO2 HR VCF2 FOXN2 MSRA KIAA1210 TASL IL32 H1-2 GLIPR1L2 PSPH MAP4K1 PTS ZC3H14 IFIT2 GALNT13 OCLN LYRM7 PPP1R14D MAST2 IGFBP7 MAS1L DPPA4 RAD54B RAD54L2 SLC1A2 EXO5 NDUFAF3 MRPS18C UTP15 OR2B6 PLA2G4C CLEC14A SEPTIN11 SS18L2 DHRS12 KRT23 MRGPRX4 MIX23 FER1L6 OR6C1 GK5 ELF2 TIMP2 APPL1 RWDD2A EFHC2 NR2F2 STMP1 DYRK1A TYSND1 LPCAT3 RWDD2B AKAP11 VTCN1 MALT1 ANKRD13A SPTLC1 PKIB HMGB2 TCF23 DCSTAMP STIM2 GASK1A GCG RFX5 CFAP97D1 MMP7 TSHZ2 CYP2E1 RNASE10 RINT1 PPP2R5C FLRT3 CCDC89 MACIR LYPD5 MBIP CDK17 PDCL2 STT3A APOBEC4 PRKCH C1orf21 LHFPL7 ZNF581 LYPLAL1 ARHGEF11 HMGB3 ACSS3 OPN1MW RPUSD3 CHUK SVBP HS3ST4 NUBPL FAM133B SHPRH PPP1R3F ARFGAP1 OR52N2 TAS2R10 COQ6 UBE2B ENGASE JARID2 EIF5AL1 PRPF4 POLB DTNBP1 IRF4 ERICH5 IRF5 PMP22 ZGRF1 CTSC MED14 SMNDC1 GLUD2 MRPS28 MYO19 PATZ1 TGIF2LY BPIFB4 DLGAP1 RFPL4B RAD51D TPTE2 PRND AP4B1 A4GNT AKT3 NCR2 THAP6 FASTKD3 SMURF2 TAAR8 CCDC14 RANBP1 ZNF438 ZFP28 CKB BRCC3 GABRA5 OR2L13 TNFRSF13B ANKRD16 MRPS35 ATP6V1D NOTCH4 RPS23 MACO1 CDH7 USP26 CASQ2 PCCA MEIS2 HDDC3 ECM1 AARD CTHRC1 SRRM2 CTBP2 SMPD2 CCDC68 EPHA6 MTRES1 CPLANE2 SPEF2 TEX2 ABCD4 CCNA1 PPP1CA GTF2H5 GALNT16 AIDA USE1 LEFTY1 KIF13A USP8 VTA1 TMEM70 VBP1 CD99 SSC4D NEK2 CBX3 AHRR ZNF16 TRAPPC3L PCBD1 KCNK16 RSPH3 SCPEP1 LYSMD3 CFHR5 SLC22A10 TBC1D22A SMG7 NPTXR TMEM259 DHRS3 GPR171 TMEM97 GGPS1 CLIC6 CCL21 AASS SRSF1 BPNT2 RASSF7 SEMA3F PLPPR5 HESX1 IFNLR1 UTP3 IZUMO1 CEP43 KXD1 PGLYRP2 NRIP1 KLHL42 MYO18A NR1I3 ZC4H2 TLR1 KCNH7 SMIM13 GRIN3B AQP11 RPA2 RUBCNL MXI1 BRWD1 CNRIP1 EFHD1 SIGLEC6 ZNF69 DEFB113 MRPL15 NDUFAF4 TERF2IP HBS1L SKIL IL13RA2 TERB2 DNAJA3 NDUFAF2 RPL19 H3C7 COX7A2L SMYD1 WIPI1 CNGB3 BPI PPP1R12A OGDH COX6A1 WNT5B DGKE STARD6 TYMP AMPD2 POLG RSPRY1 TRIM77 TMEM38B CLDND1 NSUN6 EPC2 ZNF225 DLL3 ADAM28 ENAH TMEM106A GNG11 SSX4 STX1A EDA CGB2 SUOX ZRANB1 ARL6 SEMA6D PDE1A WDR81 NFYB MYCBP RANBP3 C22orf31 FETUB DFFA SF3B6 TMEM161B DMD NSD3 TOLLIP DCAF13 PTDSS1 RTF2 LRTOMT NCAM2 SHROOM2 SPATA31D1 GRIK2 TMEM201 B4GALT4 PLEKHS1 TARBP1 CLIC1 SEPTIN14 CLYBL SIRT3 TMEM167B LETM2 PPAN-P2RY11 CCN4 SMG8 ZNF329 RPL14 PAX3 PRKAA1 MAP3K20 EIF4B SCGB1D4 SERPINA1 AKIRIN1 DXO BLNK H3C11 THEMIS ZNF365 TCF7L2 KLK14 CSNK1G3 EMP1 PAGE4 PTPRE MEF2C TMEM212 FARP2 OR7A10 TRIP11 CIMAP1A TSPAN1 ZNF730 CD1B RPS18 DENND2D STX19 ZNF266 PSMA7 CLINT1 CYYR1 PSMG1 ARFGEF1 CGB5 SCN1A TBC1D31 GPN3 NT5C HORMAD2 COG6 IL20 HSFX2 MLH3 SLC12A6 ITSN2 CAMTA1 LRCH1 NEURL1B NCK1 MCM10 CNGA2 HCK BRD3 SPATA32 ZNF81 SGMS1 CXCL9 SYNJ2 ARMC8 PKP3 PLCG2 GTF2E2 SPTBN4 SEC62 HINT3 RCHY1 NCF4 FUBP1 IFNA13 DEPDC4 DENND2C DEFB132 SKIDA1 SYNE2 OR8I2 OR4S2 OR6C3 TP53TG5 VMP1 TAS2R46 SDF4 AKAP7 LEFTY2 LRRC8C TRIM10 MGP WASHC4 ELAC1 A2ML1 DISC1 GORASP1 FGFR2 DYNLT2 PCDH11Y SERINC5 ERC2 AP3M1 SVIP ARL3 SYT14 DDX17 PSMD12 AK3 TRAPPC11 UQCRQ INSIG2 FNTA ASB8 PHACTR4 ACAT2 PGBD3 SGO1 RBFOX1 NDC1 INIP APC2 RENBP TUT7 MTFR1L GTF2A2 PPP4R3B FXYD6-FXYD2 ECHDC2 SMIM19 OXR1 TRDMT1 COMMD8 PARP14 RAD51B SMAP1 OR10G4 UQCRH CCDC107 GSDME CABYR ATRAID DNAH7 DENND2A ATP5F1E DNAI4 OR2A25 HEBP1 ANKRD7 ENTPD6 GUCY2F ZNF620 SIRPD SLC9B1 RTN2 UGT2A1 STAT5A GPR151 DAPP1 LVRN TAF1 SHROOM1 F13B TROAP COX15 FOXN1 DUSP26 KLKB1 IST1 TRIM24 FKBP1A MTRR EXOC2 NMI LRRC49 RPL10 SIAH2 TDRD5 CCDC177 EIF4H PLAAT2 DRC1 GYPA BRIX1 KCNA10 SAE1 POMGNT1 IGLL5 NOP14 KIRREL2 CCDC158 JMJD4 HSD17B13 ITPR1 SLC6A13 TINAG DEFB135 PDYN RPS12 RFPL2 NHS USP28 MSX1 OR51B6 LACC1 FXR2 KHSRP GNB1L ZNF226 PTGDS SLF1 PSG9 ODF2L AIMP1 GINS1 NCOA1 GABPB1 PHF21A ARL6IP1 RB1 ZNF841 NRP2 GCNT4 PLAAT3 ALDH2 RETREG2 RUFY3 DPPA3 DDX5 NT5DC1 PHKA2 PIGF NFRKB MSTN UGT2A2 LRRIQ4 DAOA KIF23 RPS25 NQO1 SMUG1 ZNF440 TMEM91 TFAP2B TEAD4 CNTD1 FERMT2 RIGI NDUFAF1 CLDN19 GZF1 GPR4 GARIN2 EPPIN-WFDC6 GRXCR2 RPS3 OPN5 MRPL52 ZNF197 OSCP1 MRPS16 CARNS1 NEK1 OR52J3 MCPH1 TIAM2 ADAMTS4 POLR3B TAS2R31 NID1 PRTFDC1 CDC25C ATP13A3 CHST11 APOL2 ZNF528 CRISP1 IFT25 MED21 ABCF2 PRR23C OR9G1 ZNF248 ST8SIA4 FGA BTBD1 IL20RB SPACA1 NKAP NPDC1 PSMD14 DRC11 CLN8 PHTF2 SERPINB4 ALAD BPGM COL4A1 IQCF5 MALSU1 TOX4 GYPB PPP2R3C PTGFR GOLGA5 MAL IGF1 SAMD12 HM13 CAPZA2 MCM9 RPL34 TMEM270 CD300A DNAJA4 MYBBP1A SYT10 PLEK2 PM20D2 TSC22D1 TAS2R9 SLC36A4 CFAP65 DUSP23 TXNDC8 PLS1 PSMB4 NT5E SPACA5B OR52I2 IMMP2L KDELR1 TADA2A VPS72 PSMB8 AP3S1 CARF ICAM2 MUC16 SBNO1 ZNF649 POLR3A BTN3A1 TSC22D2 RAB11A GK2 ARL6IP5 EHMT2 RNF19B RITA1 TPI1 GSTM5 TCHHL1 SLC35G2 TRIM32 OPA3 FABP5 HERC4 FAM162B OR10A5 MDN1 CA2 FBXW4 SLC7A5 NRP1 LARP6 KDELR2 AKIRIN2 COQ8B CES4A STK40 LRRC37A OPALIN FABP3 TMTC3 SORT1 ERH FANCI CHL1 LRIG3 PEDS1 NTF3 ZNF708 COQ10B ITGA6 DNAJB13 BBS9 CASP9 FGF10 TNNI1 LAX1 OR1I1 PNPLA4 TIMCC POC1B-GALNT4 GOLGA7 PDE3B CPS1 PGGHG CTTNBP2 MMP27 OR52I1 MSH4 TMEM33 MIGA1 MPV17L GASK1B KLHL38 ELK4 ZNF43 ARNT CSRP3 ADGRF1 NDUFAB1 PSMA2 RWDD3 SLC46A2 FBXO8 C12orf56 MIA3 NUDCD2 CIRSR CNGA1 ZNF33B FNDC7 FAM217A MROH9 OR13F1 PTGER3 MBTD1 ATP6V0A2 SHISAL2A OR4F21 GEMIN6 DDI2 PDE12 CFAP61 NDUFAF5 PPP2R5A ZNF138 TMEM41A CRH COQ3 HSFX1 ZDHHC4 EPM2AIP1 PHF20 SNCAIP SLMAP SLF2 GPR32 ZNG1B SOS2 RBM34 TBC1D4 CLCN2 CKS2 PCLO IP6K3 FXR1 PTPMT1 SYTL2 GABRA1 PIM1 SEC14L2 RGS2 KRTAP17-1 CCT6B ATPSCKMT BPHL RAB28 MBD2 RPL23 LRRIQ3 PET117 LRRC8E SCN1B NIF3L1 C3orf52 CARD16 ZNF155 ERCC3 ZNF789 DCUN1D5 RPL10L ABCC5 SIRT1 PDSS1 SPACA5 TSFM AMZ2 OR13H1 SMCO3 KL SLIT1 OR11G2 IREB2 SMIM20 SCUBE1 SAXO5 IFI44 MRPL18 CD47 POLD3 LGALS9C UTP23 TOR1AIP2 UGT3A1 OR10A2 RAP2A VPS13C KIR2DL1 RFX4 VAMP7 EFS EEF1A1 DHX57 CRYAB NAP1L3 H3C12 ASS1 PIP5K1C ARSG FABP4 HELQ RGS20 ECHDC1 PIK3C3 IFNA1 TAT SUSD6 GAL3ST4 UBL5 TULP4 NSFL1C CBLL1 ZNG1A MAF CMTM2 CCL11 ACSM5 PPP3CC ARAP3 ZBTB41 HIP1 C1orf141 PDC HLA-DPB1 ARHGDIB ZW10 SYNCRIP TRMT11 CBY1 ADAMTSL4 ISX DYNLRB1 NPVF MARCHF6 AGT ARID1A OR1L4 C18orf21 OR5AU1 CGB8 OR4F3 LYAR LRRC37A3 SULT2B1 NMT1 ZNF660 VCF1 COMMD10 BDP1 GABRA6 ZNF577 DIS3 TMEM25 OR2D2 OR4D10 OR4C6 BCL2L11 TFDP2 CDSN CDC42EP2 KCNS3 DPM1 HIKESHI ATXN3 DGCR6 CDKN2C PNMA5 TRARG1 GCN1 FLAD1 ZNF679 ANGPTL3 BACE2 EIF5A2 CLEC12A TRIM44 ZNF594 ABHD12B SNRNP27 ZNF550 PLA2R1 RAPGEF4 TSPAN9 ZNF114 ZNF567 WDR43 CCDC169 PIN4 MYH11 H2AC20 FAF2 NAPB KCNJ3 SLK H2AC16 CCBE1 WWP1 WBP4 ACSL3 ZNF280C PIP4P2 NIPSNAP3B WHR1 EYS PLCL2 NRG1 CSGALNACT1 BRMS1L NMRK1 GPR61 PHACTR2 FSAF1 PDE7A FEZ2 CENPS-CORT SBDS RFPL1 FRMD4A OR4F29 CXCL14 CDH13 PI15 ARHGAP42 TSPAN3 MCMDC2 CRIP3 KLK13 TRPT1 RNF175 ZNF26 OR10G7 SLITRK2 HERC6 ENPP7 FABP7 COMMD9 FAM171A1 NMB CPM ETV2 PTPRC OR52A1 OR4K2 ATF3 LRRC34 MED31 EPX ZC3H15 OR2W1 SEPSECS COL8A2 IGSF6 PCMTD2 MPC1 NME2 KCNQ5 PPM1H LGALS9 OR4E2 NOP16 RRP15 GNGT1 H2AC12 LCORL TSPAN8 FIP1L1 ZNF233 MPP7 EIF5A ZNF644 MTPAP MSMO1 IDH3B SMIM21 TMEM35A RGPD4 SEMA3C ZCCHC10 XPO4 ALPK1 VDAC1 BECN1 FOXP2 PHTF1 STPG4 ZDHHC15 GALR3 METTL22 NGEF TGIF2LX IL22RA2 SAMD13 AP1G1 RBMS3 PRXL2A KRT24 PEX1 FGFR4 ENG RTN3 ANKRD11 NRDC SHC4 MFSD1 RHD NR1H3 ZNF621 ATXN10 GALNT4 LGI1 PSMD11 KRIT1 CEP83 ZNF175 PAXBP1 TTC5 CRACDL CXCL8 THUMPD3 BLM SCRG1 TCTA BORCS7 CCDC174 MIER1 ZSCAN31 WBP1 CFHR4 IRGC CA14 SVOPL CSN3 INSIG1 SIKE1 ROR1 GPX5 JAGN1 MDFIC IL17RA AUH OR6V1 CYRIB AP1S1 SPICE1 PHKA1 SEMG1 MLLT1 IFNA6 CD36 YTHDF2 KLHDC10 MCTS1 CDCA5 RFPL3 HELZ RBBP9 SCN9A BCL11A PPP4R3A WFDC6 NDC80 HSFY2 CCT5 OTOL1 KCNJ13 GON4L ZNF177 VPS41 OR1A2 MLIP SMARCE1 LIPI MAP3K4 RGPD1 PGGT1B UBASH3B AGRN JAKMIP3 ZNF713 PTP4A1 FGL2 MEGF10 MYH13 CYP1B1 PTGIS IFNA8 SIGLEC10 KIF9 NEURL4 ATP2B4 SHTN1 MTBP NEK10 ZNF468 MTERF2 ATP9A DNAAF1 EPCAM HAUS7 ZNF578 CFHR3 SMAP2 BEND5 IGLL1 THAP8 FCRLA FNBP4 CLK4 NSL1 OMD ZNF8 RGS10 CKS1B USP30 PALM2AKAP2 ZNF347 GJB4 PRDM10 PCED1B IQCF1 CHM BCL2L13 POF1B OR5K2 AFF3 SRA1 COX19 PRR23A MEAK7 SPATA13 FBLN1 TSR2 ORC5 S100Z ZP4 SMU1 ZNF532 DBT TMSB15A TRAM1 TRPM8 PPP6R1 STX10 RGPD2 AASDHPPT SUGP2 TAF12 IFT122 RTP4 KCNK2 FGR GRP GALP PTPN4 HEMK1 RNF7 CHMP5 BCL10 LEAP2 CMKLR2 PRR23B FLACC1 OR4A15 EPHB1 ALG8 HS3ST2 MAST1 COX7C EDIL3 BAK1 NOL8 DEFB118 MMD2 SPOCK2 UCHL5 SH3BGRL ZNF512 FOXD3 UFC1 RSPO2 PP2D1 GOSR2 GCH1 PINX1 UBXN11 ZC3H18 DDX60L F3 OGT OR6F1 NIPSNAP3A IFNA21 RARB PPM1A FUT8 DPP10 ZBTB11 PKHD1 ME2 TRIM29 UBE2E1 DEFB4B LNP1 FHIP2A NT5C2 LRIF1 OR4X2 TSHR ARHGAP31 CLEC5A TSACC CD46 RIPK3 OR6C74 DROSHA TTK TEP1 RIT2 TIPRL ITGB1 SACK1B EBAG9 GGA3 OR2J3 PRM2 NOPCHAP1 DYNC1I1 ATL3 VAMP3 SLC38A11 MPC2 CMAS BLTP2 MPZ COG3 GUF1 LRRC46 HAUS8 FBXO22 PREP DHRS4L2 SLC66A3 THUMPD1 SSX4B ISL1 OCIAD2 IFNK NDUFA6 CA3 ERLIN2 KLF6 ZNF613 SPMIP3 IGFL3 ZNF280D HPF1 MTHFR LGALS2 RAD17 LIN7A PTX3 C7orf57 NHLRC3 ACSF3 VSIG1 OR6K6 SMN2 FGF12 GSTA4 IRF3 CCDC61 PPM1E NEMF L1CAM ASTE1 ACMSD ZMYND10 TRPC3 GIMAP8 ZNF300 CCDC39 CASR VN1R1 TRIM64B NAIP FCSK PYHIN1 DACT2 SMAD2 CMPK2 ADIRF FER PLA2G4A ELK1 SLC4A8 WNK3 ALG13 TAC3 GTF2IRD2 S100P GAB1 ZNF608 RIPPLY3 GATAD2A KRT26 RAPGEF3 IL36B CKAP2L EPB41L3 SLC7A13 ZNF692 THOC7 OR4F16 CEACAM1 TRMT10B HEATR9 TGM3 TBC1D26 SLC26A9 H2BC3 ESD C14orf93 UMODL1 INHBA CD163L1 LGALS9B MYBPC1 ACTR10 UNC50 CASP7 SPART GART SPATA20 NOXRED1 GORAB CAMLG HEBP2 ZBTB40 GSKIP OR10G9 CERS4 ALS2 XIRP2 BEST3 MAGEA10 NEO1 ITGA1 SLC25A35 SRSF3 ZNF407 SPDYA MAP3K12 GHSR MRPS15 BIN1 SIRAL1 XKR3 CD8B TOR3A PROKR1 UQCC5 MBNL2 INPP4A MPP4 DNAJC9 PSME4 RNASE12 ZNF610 BSPH1 DOCK9 R3HDM2 OR52B4 OR5I1 CUL4B IFNA5 RNF38 IFT20 NUP153 PALB2 ARPC1B VSNL1 DYNLRB2 INSL4 OR6T1 CAMSAP2 SOD1 TAOK1 CCDC40 SLC13A1 TBL1XR1 ZDBF2 TAS2R20 IYD REG4 HYKK WFDC12 ACTR5 PSMA4 DNMT3B PSMD5 CIMIP2C PPP1CC HOXA7 RPP40 HAVCR2 FGF1 CHD2 CHEK1 TAS2R43 TNNT2 ING4 MDM4 YTHDF1 OR4D11 BOLA2 LRP1 TRAPPC10 BOLA2B MEI4 CC2D2B IVL DDX11 C12orf76 THAP9 CYP3A5 IFNGR1 CRYM CCNT1 IZUMO3 ENPP6 CCDC69 RIMS2 GRSF1 CHRNA3 MAN1A1 EMP2 MIPEP CDV3 UBE2E2 ADRA1A ACYP1 GLUD1 TMBIM6 BBS4 OR10X1 JRKL STXBP3 TICAM1 RESF1 RLF CD40 IRAK3 UBA52 PPM1B RBM24 ZFPM2 PAQR5 RBBP8 SFTA2 PITRM1 SLC23A3 ACSL4 LTB PCDHB15 CAMSAP1 RPL13 ANGPTL5 MAGI1 OPN1LW CROCC SLC38A7 RTN4 RIOK2 UBE2U UBE2M FAH FKBP11 SLC12A9 CFHR2 RIPOR2 LDAF1 CNOT11 KLRC3 DEFB127 AQP1 TGFBR2 FEN1 PITPNC1 COXFA4L3 ERBIN TSN BNIPL CCDC198 APPL2 LMNTD1 DCN ITGA8 RIMS1 DCLK3 JAK3 P3H4 GPM6A FSD1L RBP2 RIOK3 GATA1 ZNF850 NCKAP1 KPNA7 SLC43A3 ATP1B3 CNNM1 SDE2 PIGV FNDC9 APBB1 OR1J4 RASGEF1C NAF1 SMPD3 C4orf36 CHD1 RNF121 CFAP47 OR8D1 GLRA2 SNRPF PEX3 MANSC4 ITGAX OR51F2 UQCC6 S100A4 KCNRG OR2T8 SHOX TDRD10 NUCLEOLIN AP1S2 TMEM37 SLAMF8 OR5T2 CDCA8 ZFP57 IFNA2 SLC36A3 TEX30 NRIP3 ZNF257 CNEP1R1 SEMA6A SCAF8 CFAP92 CENPN MRPS10 TNS2 AGPAT3 OR4C13 ARMC6 MBD6 ATP8A2 NPM2 RAB34 MXRA7 ETNPPL RNF125 RPS6 CEND1 TRAPPC4 FCGR3A NME1-NME2 EIF4E2 ITGB1BP2 TMEM254 ANO6 ZNF106 ZNF383 DNAH6 ZNF483 COL1A2 NOVA1 ABITRAM HIGD1C MRPS33 GPM6B SULT2A1 PTGR1 MOGAT1 MS4A12 HAGH TUBA4A KCNJ14 CYP51A1 EGFR SCUBE3 ZWINT OR5K1 SLC30A6 TLR9 APOL5 SLC12A2 SLC19A2 ZNF334 PHLDA2 LRRC74A PLGRKT MAP7D3 ELOVL2 DGKB LACRT CLEC4M BUB1 PURG RNF151 TCERG1 SI TACO1 CGB7 ZNF446 CHD7 CYLD IL33R ARHGEF6 SEPTIN6 OR10AG1 SH3RF2 TMEM129 MBD4 PPP2R3A GEMIN7 FLRT1 CUTA TTR DGAT2L6 MYH9 OR4A47 TP63 MED22 PDSS2 PPIA ATRN ZNF706 GRTP1 EDEM2 RSPH4A ARHGAP32 PRMT9 OR10S1 GABARAPL1 ZNF492 SMIM5 FLT1 WNT2 RNF214 TP53I3 FBXL5 ALG1 KIF20B RPL4 EPHX1 GAS2L3 GFI1 FMO5 STAP1 PJVK ZIC4 TLL1 KIR3DL1 NKD1 CASP2 TMEM239 SLC38A6 KCNJ8 CNOT9 TTPA CAPG ANKHD1 TFAP2C FAM221A HADHB GATD1 SALL2 HSFY1 SLC11A2 PRDM4 CUL5 SERPINA12 EFCAB11 DEFB4A MYH15 UBE4A ETFA ZNF479 FADS2 CDX4 TNFSF9 TSPAN17 NIPAL3 SLC26A11 PAGE2 NMNAT1 AMDHD1 NSD2 OR7A5 AKAP8 ASB11 CLTCL1 C15orf40 IKBKB PTPN5 SLC6A14 KCNE1 C2orf15 TCP11L2 CCDC91 ZNF350 CDX1 VAV3 APAF1 OLFM3 LEPROTL1 HTRA1 FASTKD2 OR5P2 CCL8 SH2D1A TM6SF1 BTBD18 TRMT44 FAM177A1 ITSN1 CACNB2 PDE8A OR5AR1 MAP3K7 ZNF18 EDF1 P4HA1 OR6C65 DDIT3 PRELID2 OR7C1 TAAR1 NCAPG2 ESYT2 SNRPB2 POFUT4 CAMTA2 CDC23 STAT3 OTUB1 DCAF5 ARSL CCN2 HNRNPH1 ZNF655 CREB3L2 LRRC37A2 ANKRD53 PIK3R4 SYCP2L PPDPFL EXOC3L1 APOL6 NKAIN3 RAB11FIP5 ZNF518B DDIAS EBLN1 PTPN12 USP9X OR7A17 DENND1B ATXN1L PABIR2 AGMO CFLAR COL4A5 SLC25A13 UTP25 RMI1 HHIPL1 ARHGEF9 ELOVL6 PRPF40A FAM91A1 LCP2 SMIM1 ZBTB37 ZNF716 SLC7A10 MFSD8 HRG DDX59 PTAR1 HMGXB3 GSG1 GFRA1 STK38 GPD1L TAF1L OR5T3 BORA CCM2 MOSPD1 SSR3 OR7C2 EXOSC8 CHRDL2 CAMSAP3 LZIC SNW1 POC1A ABCB10 TTLL4 CCDC191 DDX21 SH3KBP1 IFT88 GK FAM217B APLF LEPR SKIC3 PDP1 NDUFC1 DCAF6 CCDC13 GDPD1 CFAP221 PIGH F2RL2 TMEM217 RNF2 HNMT CEP170 HTR7 FAM149B1 RDH14 RPL26L1 STAT4 CRNN SLC25A5 JAZF1 LAIR2 ADCY8 PAMR1 RPL21 DCST2 SLC2A13 XKR9 ELN ZSCAN22 SMARCD1 PPP1R1B OR4K14 C16orf90 PHB2 TMEM132E HACD2 SLC26A5 PTER OSBPL5 ARLN OLA1 SLITRK6 STC1 SANBR SPPL2A PDE4B GHITM LIMS1 SKP2 DEFB103A NR5A2 RPL11 HMGN3 STMN2 OR10G8 SECTM1 IFT27 TNC KIAA1586 PDZD2 SH2B1 DORIP1 TULP3 ACKR3 PRORP RELN SLC35G1 FAIM2 EFCAB3 TBC1D32 MTX2 TFAP2E OR1D2 BIRC3 PSMG4 SLC16A12 LCN10 PAGE2B OR2B3 RGPD3 DUSP19 RO60 AIM2 ODAM CFAP20 NKAIN2 RNF141 GRHL3 MINAR1 MRC2 TBCEL RANBP3L IDUA MAP2K3 OR1D5 UBL7 MCEMP1 TUSC3 CMC2 PUM3 EPB41 GRM1 ZFAND1 PLD2 SEPTIN3 EID2 HTATIP2 UGT3A2 SPTBN1 KCNK5 ZBTB18 SRF TK2 MCCC1 GFPT2 NAA20 TEX26 DGCR6L ZNF160 CCL22 ATXN3L TMIE ISCU FADS1 PPIP5K2 CD164 HACE1 SELENOT CDCA7 LSM14A TMEM8B ENKUR MET UBL4A GJA10 TMPRSS12 BCCIP MT4 TOMM20 NR6A1 TRIR SAXO6 PANX3 OR4C46 C1orf226 OR51F1 PTPN1 COX18 RABEP1 ALX4 TASOR CPNE4 KCNAB1 CCL1 BEND6 ELP3 TSKS SYNPO2 TBC1D15 ESF1 CALM1 PPP2R1B FSHB SIAE ZIK1 H2AJ FITM2 MIMS1 SAP25 NOCT TAAR5 STON1-GTF2A1L BCLAF1 TMEM45B SLC25A24 ECPAS ELAVL1 TRAM1L1 THEM4 CKAP2 PREX2 DSC1 ZRSR2 MSL1 GLI3 FCRL2 ASZ1 FAHD1 BTBD9 CWC22 PSG2 CNOT7 KGD4 CCDC71L AMPD1 MYLK4 RAD9B PMS1 AURKAIP1 CEBPZ ADGRG3 EPS15 TAS2R5 SPATA24 SLC22A16 CORT UBXN2B ZNG1E PAX4 DENND3 MLF1 NEGR1 ICA1 NIPAL2 ABCB5 ZNF433 CNTNAP1 SLC17A6 MED7 ZNF410 ZC3H8 KLF7 ZNF462 NME1 LDHA GRIA4 ZNF684 RPL9 SNTN NMD3 ITGA10 CKAP5 LAMTOR1 COL9A3 H3C3 MYL7 SPRY2 EFCAB5 COCH MIS18BP1 LRP1B TAP1 OR1C1 STX2 RPL26 EXOC6B KLHL14 FGB DNAJC2 OR52E4 CCDC172 SCGN MNS1 TEX19 ALDH1A1 ANTXR1 POPDC3 OR9G4 TNFSF10 GATAD2B SNX6 OR6C75 STKLD1 OR13C8 DIAPH2 CLEC2D ING3 FGF14 HGF H2BC9 TMTC1 ATXN7L1 GP6 NAT10 ATF6 DEFB103B SLC25A47 CLEC3A NOSTRIN VIM RABGAP1L LXN UBQLN1 IFI27L2 SLC9A4 C21orf91 EOLA1 NUFIP2 SERPINB9 CCDC73 CCNO TMED7 FAM186A METTL24 EPS15L1 CDCP1 BBS7 NMT2 MTX1 CUL3 TMSB15B RASSF9 AGPAT5 DNAJC19 UBE2I OR5D16 ESPNL CHIA CROT TEX9 ENSA PHACTR3 HSPE1-MOB4 TECTA TMEM242 C11orf58 TRIM4 P2RY11

Column: pone.0118813.s001.xlsx-Supplemental_Table_1-Unnamed_4
Caption: (5.5%) and 1,162 mouse (5.0%) transcripts containing the imperfect “DUX4 site” we reported here (**S1 Table**)  (XLSX)  Click here for additional data file
Genes (1167): IPCEF1 KLF1 RNF5 ADH1A SFTPB STOX1 HIF1A ZFR CAPSL OR1S1 MARVELD3 CXXC4 POLR3F MYOT IL12RB1 NECTIN3 PPP6C ISCA1 BCL11A SLIRP DNAJC5G ETAA1 ACSM3 BCAR3 RNASEH2B SEPTIN6 AFP OR5H6 PTBP2 APMAP RNASE7 ZNF607 CLPSL2 GLIPR1L1 IL5RA CSTF3 RASSF6 TSLIG1 IL36A RBM14-RBM4 OTULINL NHLRC2 RASGEF1B SCN1B C14orf39 FCGR3B NUCB2 PBRM1 MAX CFAP57 VASH2 ADGRG6 NPAS4 MEP1B UQCC1 EEF1AKMT2 CDH19 NAT2 CRLF3 VEPH1 ART1 WLS ZNF618 PTTG1 SETDB1 ZFYVE16 OGN OTC GCA C22orf42 ZNF24 MRPL27 CNOT1 CRYZL1 TMCO2 ACKR4 GARIN1B PIPOX STAM2 OR5M1 HINFP OR6K2 POLDIP3 NTM OR10A7 ZFP14 SOCS1 WDR33 TRPV5 CFC1 BICDL1 FGG SDHD TCTN1 LRP2BP SDHB IRAK1BP1 SOX30 OR5H14 TMED2 EIF1 GINS4 WDR75 FOXI2 DEFB123 TSEN2 ZFYVE1 ANKS1B HEMGN CCIN CHAMP1 UCP3 SMIM10 GLA ADH4 CCDC7 ARG2 RTP2 POMT2 CYP4A22 RBM4 MTCH2 METTL5 OR5W2 ADGRL2 RNASE13 IL6ST UBFD1 ZFAND6 CADM2 FNIP1 ALOX12B LCA5L STIL GJB2 ZNF774 GCNT3 NAV1 TM4SF18 SRR OR4C15 CELF5 SF3B2 KLRD1 GTF2H2 KIAA1671 ZKSCAN8 DYNLT3 PAX1 TFPI2 OLR1 PDHB OR2AT4 NEK4 CA1 EDEM1 CLCN1 TAGAP HIBCH LAMP2 RIPOR3 UNC80 FBXW8 TUBGCP3 KCNMA1 TMEM244 MTERF3 CLEC4E ZNF134 VCF2 GTPBP10 CCR3 LPAR4 KERA SERF1A TET2 OLFML3 PTPN22 PCDH20 LHX4 PSG8 GALNT7 PTPRZ1 PROK1 ERICH6B HDHD3 MAP9 ACE2 SAV1 USP38 GH2 VIT RCN1 CFAP95 MAF1 ST3GAL5 STAG2 SAMD9L STEAP2 RNLS KCNQ3 PPP1R8 FAM3D DGKI SYNJ2BP GTF2H2C ADH6 EYS CSRNP3 CACYBP SPATA18 ATG4C RCN2 PDLIM5 LBP ABCA5 BLZF1 SLC28A3 CDY2B C9orf153 KIAA1328 CT45A3 SLC16A10 SUMO1 OR2A2 TMEM106C RPL15 OR5M10 LPAR2 GZMA SEL1L ZNF80 ZCWPW2 GKN2 REEP3 TATDN2 ZNF431 GABPB1 FOXR1 PUS3 STK3 ASB9 DLST NFAT5 INTS7 TMEM234 DACT1 SOCS3 BRWD1 SRI CDK7 FSCN3 KLHL27 ABLIM2 DNAJC10 FBXO4 CKLF KHNYN ERP44 TFRC NEDD1 GNRH1 VWA3B ADAM22 AGBL4 CCDC74A MTNR1A MIXL1 GON4L FRAS1 MED13L PSG1 HTATSF1 ERMAP SYNC INTS8 AOPEP PPP1R12B CCDC152 DBF4 PIK3IP1 TAP2 TXNL4B DNAAF10 CRTAC1 STATH OGDHL HOPX NSUN7 DNAH12 METTL1 XAGE3 RBPMS XRCC4 VANGL1 ASPH MAGEB16 ZNF628 BOC TUBA8 GP6 PSMA5 UBE2N IKBIP DRAM1 SMIM17 ITK KCNT2 DCAF10 UHMK1 DNM3 CCP110 TMEM216 LPP GOSR2 KCNA1 SLC39A10 ZNF641 IRX5 GNRHR SORCS3 CT45A5 PANX2 ZNF671 POTEB SLC9B2 CDC50A SDHAF4 PUS7L TCEAL5 SRD5A3 DCLK1 HEG1 MIA2 ERMP1 KCNC2 CACNB4 C1orf53 NUMB PML TIPE3 RNF13 SLC2A7 IFI44L CRHBP DEFB114 RAPGEF2 FBXO3 KDM4E KDELR3 RBM17 RAD51AP2 NIPA2 POU5F2 MCMBP CGRRF1 TRIM55 POPDC2 DNAAF11 GDPD1 C16orf95 RNF130 CDY1 LACTB2 PRKACB DCPH1 QSOX1 SPATA6L ATXN7 ZNF354C CTNND1 IFIT5 CCDC66 ARHGAP21 ZIC1 ZNF268 HENMT1 SLC27A6 POLR1B FBN3 RBKS SULT1B1 CPE RERGL MAP7D1 MGAT4A TMEM170B LMBRD2 OR9K2 MBD1 GBP6 SRD5A1 DTD2 MUC17 APC FAM47E-STBD1 LRRIQ1 FOXN4 ALG14 LIG4 PIK3C2G EMC3 EIF4E C9orf72 HDAC3 NR2C1 OR10C1 CD180 PATE2 SLC38A10 SLC22A12 ARPC5L SUPT20H SHROOM3 MARK2 PRKACA KIF2A SFR1 ASTN2 ARHGAP20 ATG4B EPS8L1 TMC4 SRRT GRM2 ATP8B2 IFNGR2 USF3 CTSZ NCR1 TRIT1 TNFSF4 LRRC39 GPR39 MON2 CDC27 C5orf52 STRBP ZNF449 MAGOHB ZNF212 UBE2T NEXMIF MAGEA8 PTPN14 ENTPD2 NGRN GINM1 ZNF599 SLC39A6 OR5B12 LPAR1 KDR SLC16A14 INTS14 ADPRH IMPG2 TARS3 NUDT5 TNFSF13 PEX2 PAPPA2 PABPC1 L3MBTL3 CCDC42 EIF2AK4 RPS20 DKK2 IDH1 OPTN GPR45 EXT1 TXNDC5 ENPP2 PIH1D2 CCDC87 LRRC2 ZNHIT3 CEP68 CXorf58 TIPARP OR10G3 C1orf94 MRPL17 CEP57L1 PRP4K RBM4B OR8K3 AVPR1B IFT74 RGS4 PDE6D OR2AP1 STEAP1B MAMLD1 PRRT3 NDUFV2 CNPY4 NAPEPLD OR6C4 EMC4 CFTR ACTR6 CENPM FGL1 ECSIT ZNF267 EIF4EBP1 SH3BP4 LTO1 SLC35B2 RNF146 MMP19 DALRD3 C6orf120 ENPP3 SLC35E4 CANT1 TIRAP DRAM2 GNAI1 ZDHHC12 TMEM59 OR1S2 ICOSLG SLC22A3 POLE2 FREM2 POGLUT3 RAG1 DUS4L SMUG1 ZMYND11 CLCA4 NLRP11 C17orf75 XAGE1A KCNJ6 LCN8 COL25A1 ZNF729 CD226 SDHC RAD51B HOXD11 OR6C6 GNG2 PPP1R17 TCEAL3 PNMA8A SLC49A4 NUDT8 ADSS1 DEFB116 ACTRT1 SLC41A3 GOLM2 NAA25 C8orf33 STRA6 TMEM67 ANGPT1 KDELR2 OLAH USP3 CYP4A11 EIF4A2 MPHOSPH9 POLR2B SHOC1 HELLS GSTK1 RO60 RPL27 KPRP ADRA1D EML1 OR52N1 DAZL GJC1 GNPAT GGCT KLRC2 SPAG16 TMEM71 SVEP1 THYN1 CXCL11 TCEAL7 NREP PAIP2 TMEM232 PLRG1 TFF1 ASAH2 SAMD9 NAT1 PLEKHG7 YIPF5 OR4F17 R3HCC1L ANKRD13C ACBD7 MASP2 HAL JAML ZNF304 C5orf15 KRTCAP3 LRTOMT HEATR5B FBXO38 TTN PAX3 RBM14 SCP2D1 ZAR1 GPR75 ZBED2 OR51L1 PCDHB11 TMEM256 SERPINI1 ACOT12 PABIR3 TCP11 CDY2A ATF1 RIOK2 GAS1 HNMT ANKRD20A1 BLOC1S5 OR51A2 EFEMP1 PCF11 RTL5 KCNA3 DENND4C TMEM116 ADGRB3 CDC26 CFC1B CNNM3 TBX15 KRTAP20-3 ATP2B4 TANK ZNF90 PPHLN1 OR51A4 WT1 CALR3 ITIH3 UTS2B DCC ZNF32 KPNA4 KALRN TPRG1L ALDH9A1 NALCN LRRC52 SHKBP1 LRRC8D NAA15 RNF180 STYK1 OR4F5 PPFIBP1 NOX1 NEB LINGO2 SAMD12 CHN1 UBE2Z PDILT TMEM123 HEY1 FLVCR1 GCM2 PMVK TGM6 MTFR2 AHSA1 TANC2 COX11 SYCE1 TOP1 CRB1 SLC16A7 DTWD2 C3orf38 HEY2 IVNS1ABP CTAG2 BCL9 ANKK1 LATS1 OR5B3 SNX18 AKAP1 DIS3L2 TOP2A SNX25 LYVE1 SYCP1 UMPS CR1L SDCBP ZSCAN30 GSTA1 ZNF136 ERICH6 NTRK3 NUP42 TBC1D10C RPS21 TMEM200A SLC60A2 ARMH4 HMHB1 SCLT1 ENSA GBP4 AWAT2 KCNIP4 CLCN3 ZCCHC9 OR2T1 IAPP TMEM200C TMEM236 MKX RIF1 RAP1B OR4D2 QDPR ASCL3 KCNK9 CDKL1 ERI2 SHF KIDINS220 LHFPL2 MAP3K20 UBE2NL AIF1L CD300LG ADH5 DUX4 DNAH9 GSTCD MRPL33 GLYATL1 SELENBP1 REV3L WDR70 KNSTRN HMGN5 TSPAN13 EPB41L4B YY1AP1 GIMAP5 OR5H2 ENY2 PKD2L2 TNFRSF10C DPH6 POGZ OPCML TBK1 OR12D2 NF2 MARF1 DPT LDHAL6B NPM1 TACR2 STRADB PDIA4 SKP1 KLF4 POTEB2 MTIF2 KLRC1 KLRG1 ZNF101 TDRD6 FUZ EZH1 LMAN1 SLC25A27 GUCY2C VENTX CT45A1 SLCO1C1 UBIAD1 TRIOBP LPGAT1 NAA35 ADD2 PGK1 CCL7 PIGK LCNL1 VIL1 XAGE1B DYNLT1 CSF2RA FOXP1 TM4SF4 MAPDA ARHGEF35 USP43 GRIK2 TOMM5 ESS2 CCDC34 HSCB SLC30A10 ZNF302 TMEM220 GSTA3 UFSP2 NDUFA9 FAM13C PHF2 ZBP1 ZNF251 OR5AK2 G6PC2 ABRAXAS1 DDX31 CBR1 KIAA0408 DENND4A STAC3 ACBD4 DMAC1 INTS2 TYMS OR8K1 SSMEM1 PHYH ZNF112 CCDC160 RGS3 SPAG1 NAA16 ZNF540 CD4 TPH2 BTN2A1 SCIMP SKAP2 IFIT1B TBX22 COQ5 KPNA1 RIPOR2 YAE1 ACAD10 GIMAP6 TMEM165 CYLC1 ELF1 RTL6 TNPO1 VPS35 CYTIP EML3 OR2T5 POU4F2 MPIG6B SEMA6C TCEAL1 ZNF416 BCL2L14 PIP5K1C EDN3 ADH7 CCDC74B MICU2 PABPC3 ZNF695 NGLY1 CABS1 ADH1B CPB2 CDK17 PENK MYO16 GSTA2 LGSN SDF4 TCF7L2 NLGN4Y POTED EIF2A CMKLR1 PLAC8L1 CGAS MCHR2 RAB8B RNF212 NUDCD3 RRM2B PLA2G12A SLC40A1 EFCAB13 SYDE2 DCP2 LDHC UAP1 MYBPC1 ADM TMEM179 PRKACG MEIOB VSTM2A TMEM98 RSRC2 CT45A2 NSA2 HTR4 THBS2 CCNB1IP1 NOD2 PTGER2 XAGE2 KCNH5 CDH18 RPS3A RASA3 MTRF1L PREB OR8A1 CSE1L SYNPR PPM1B ZC3H13 RHD PRKAB2 POU2AF1 TRPC7 IL22 DLD ELP5 C20orf144 RHCE AICDA PRAMEF12 GRM1 NRCAM MS4A4A JAM2 WDR53 TPRG1 KCMF1 MAT1A NPFFR2 OR4F6 CFAP44 GRIA4 MCC CDH13 FAAH2 TWSG1 KRCC1 RUNDC1 HNRNPA1L2 SOAT1 MSS51 DKK3 GRIN2C SPRTN SPAST PIWIL3 EPHB2 ARPC4 LTB4R2 LDHAL6A GARIN3 CT55 FNDC4 WDR45 SPATA7 ADSS2 DUSP14 DPH5 GPR52 SP100 PATE1 ACSL1 ABCB5 CCS ISCA2 SLC7A3 XAGE5 NMU MCM3AP TARS1 NPY4R SKIC8 RTF1 DCBLD2 KPNA2 PSTPIP1 ILDR1 TM2D3 ATP2B2 LARP1B SMC2 DYDC2 INPP5F UGT3A1 DNAJC30 ASAH2B HNRNPA1 FBXO33 SPOCK3 TRIO LDHA FAM120AOS ARMC3 GCNT2 ZNF561 FAM153A SPARCL1 WDR86 CFAP46 KPNA3 DMRT2 NAXD GEMIN2 SFXN3 ZBTB38 C17orf58 SLC16A9 WSB1 AP1S3 FBXO25 SNRPB KCNV1 THAP2 VIRMA SFPQ PHAX PLPP5 KLHL28 CNTNAP2 SLC25A46 HDC LANCL3 KPNA5 OR2C3 NXNL2 INSYN2A FABP1 CETN3 CEL FOXC1 ADRA1B CSTA DLC1 HYDIN ETFB MKI67 RPP30 ASGR1 FAR2 AFDN GSTA5 SCP2 RHOV HOXC5 MAB21L1 VPS13B ZMAT1 GOT1L1 STT3B SORCS1 SERF1B OR2T29 SEH1L OR6N2 ATP5MG SCGB2A2 ZKSCAN2 DLGAP5 CD200R1L WSB2 SH2D4B KDM1B SLC22A9 VWA5A AFG2B ESRP1 IL3 USH2A MTTP KIF11 PZP IQCE EXOC4 HOXA1 OR7G1 RPS17 GRIA2 FOXR2 CREB5 AP2A2 UEVLD FARP1 NFKB1 OR4X1 GABRP TJP1 JUN ZNF227 PGM2L1 CABIN1 RNF19A EIF5 CD86 KIAA0586 GRIN2A DNAJC28 EPHA8 ABRAXAS2 LEPR VGLL1 APLP2 OGG1 ARSK PKDREJ CDY1B CROT GYPC RPL35A CT45A6 FBXO30 OR5B17 RTN4IP1 PEX13 CFAP61 FCGR2B CALD1 HOXC12 C2orf69 SMIM3 PTPRT SELE METAP1 TMEFF1 TTC14 RMP64 SDK2 CCDC125 POLR1F VPS50 SDHAF3 CAPN2 MYPN AKR1B1 BNIP3
